Paper: PMC7468282
Gene lists read by software from the paper's tables and supplementary files (Rummagene). Names were converted to human gene symbols, whatever the organism studied; row order is not kept.

Column: 41598_2020_71521_MOESM1_ESM.xlsx-Sheet3-Unnamed_2
Caption: (FFPE vs. FR) resulted in 2,946 DEGs, 98% of which were down-regulated (Supplementary Figure **S1**)  Supplementary file 1
Genes (912): ABCA1, ABCA4, ABCB4, ABCB6, ABCB7, ABCC1, ABCC8, ABCD1, ACAT1, ACKR2, ACOX1, ACTC1, ACTG1, ACTN4, ACVRL1, ADAM10, ADAM15, ADAMTS12, ADAMTS13, ADAMTS5, ADGRG1, ADGRV1, ADIPOQ, ADM, ADM2, ADORA2A, ADRB2, ADTRP, AEBP1, AFM, AGTR1, AGTRAP, AHR, AIFM1, AIM2, AIRE, AK1, ALAS2, ALB, ALDH1A1, ALDH1A2, ALDH2, ALDH3A2, ALKBH5, ALOX15, ALYREF, AMBP, AMD1, AP2A1, AP2B1, APOA1, APOB, APOC3, APOE, APP, AQP1, AR, ARHGAP35, ARHGEF12, ARID5B, ARNT, ARTN, ASAH1, ASXL1, ASXL2, ATF3, ATF4, ATF6, ATG16L1, ATG5, ATG7, ATP2A1, ATP6AP2, ATP7B, AZIN1, B2M, B4GALNT1, BACH1, BAG6, BAK1, BARX2, BAX, BCAS2, BCL11A, BCO1, BCO2, BDNF, BICC1, BID, BIRC5, BMP1, BMP5, BMP6, BNIP3L, BRCA1, BRCA2, BRD2, BRD3, BRD8, BTG3, BUB1B, C5, C5AR1, CACNA1C, CACNB4, CAPN3, CARD9, CASP1, CASP8, CAV1, CBFB, CBX5, CCDC8, CCL2, CCL5, CCN1, CCN5, CCNA1, CCNC, CCND1, CCNK, CCR2, CCT5, CD36, CD38, CD40, CD44, CD82, CD93, CDK11B, CDK6, CDK9, CDKN2A, CEBPA, CEBPB, CEBPG, CERS5, CETP, CFH, CFTR, CGAS, CHD3, CHD4, CHRNB2, CHUK, CIITA, CIP2A, CLCN5, CLDN7, CLEC11A, CLOCK, CLTRN, CNMD, CNOT7, CNTFR, COL18A1, COL1A1, COL9A1, COLEC12, COLQ, COMMD1, COMP, CRKL, CSF1, CSF1R, CSF2, CSF3, CST5, CSTB, CTNNB1, CTNND1, CTSE, CTSG, CUL4B, CX3CL1, CX3CR1, CXCR3, CYB5R4, CYP11B1, CYP1A1, CYP1A2, CYP1B1, CYP27A1, CYP2C9, CYP2E1, CYP3A4, CYP4F2, CYP51A1, CYP7A1, CYSLTR2, DAB1, DBI, DBP, DDB1, DDB2, DDX21, DDX24, DES, DGAT1, DGCR8, DGKE, DICER1, DKK3, DLL4, DLX4, DLX5, DLX6, DMD, DMP1, DNAJB6, DNAJC15, DNASE2, DNMT3A, DNMT3B, DOHH, DOT1L, DRAP1, DYSF, E2F1, E2F4, E2F6, E4F1, EBI3, EFEMP2, EGF, EGFR, EGLN3, EHHADH, EIF2AK3, EIF2B5, EIF3A, EIF3M, EIF4E, EIF4E2, ELAVL1, ELF4, ELOVL5, ELP1, ENG, EOMES, EPAS1, EPHX2, EPO, ERBB2, ERFE, ERN1, ESR1, ESR2, ESRRA, ESRRG, ETS1, F2RL1, F3, FAAH, FABP4, FABP5, FAM3B, FBXW7, FDFT1, FECH, FFAR1, FGF1, FGF2, FGF9, FGFR4, FH, FKBP1A, FKRP, FLCN, FLI1, FMOD, FMR1, FOLR1, FOXA1, FOXA2, FOXA3, FOXF1, FOXF2, FOXO1, FOXO3, FOXO4, FOXP3, FRMPD1, FRS2, FST, FTH1, FUT7, FUT8, FZD9, GAB2, GABPA, GADD45GIP1, GALNT6, GAPDH, GATA1, GATA2, GATA6, GBP1, GFUS, GHRHR, GIMAP1-GIMAP5, GNA12, GNA13, GNA14, GPBP1, GPD1, GPI, GPX1, GRK2, GRK3, GSTP1, GSTT1, GSTZ1, GTF2B, GYS2, H1-6, H2AX, H2AZ1, HAND1, HCAR2, HCRT, HDAC4, HDAC5, HEPH, HES1, HFE, HGF, HHEX, HIC1, HIF1A, HINFP, HK2, HLA-B, HLTF, HMGA1, HMGN1, HMOX1, HNF1A, HNF1B, HNF4A, HNRNPA2B1, HNRNPAB, HNRNPC, HNRNPK, HOXA10, HOXC6, HOXD10, HP, HPGDS, HPS1, HR, HRG, HSD11B1, HSD17B1, HSF1, HSF2, HSP90B1, HSPA5, HTT, HUS1, IAPP, IARS1, ICMT, IDE, IFNA2, IFNAR1, IFNAR2, IFNB1, IFNG, IFNL1, IFNL4, IFNLR1, IGBP1, IGF1R, IGF2BP1, IGFBP3, IKBKB, IKBKE, IKBKG, IKZF1, IL10, IL10RA, IL11, IL13, IL13RA2, IL15, IL17A, IL17RC, IL1A, IL1B, IL1RN, IL2, IL27, IL4, IL5, IL6, IMMT, INS, INSC, INSIG1, INSR, IPMK, IRF1, IRF2, IRF3, IRF7, ISG15, ITGB5, ITIH5, JAK2, JUN, KCNK2, KDM5A, KDM5B, KDM6B, KDM8, KDR, KEAP1, KITLG, KLF1, KLF11, KLF15, KRAS, KRT19, LAMA1, LAMA4, LAMP2, LAMTOR1, LARP1, LCAT, LCN2, LDHB, LDLR, LEP, LEPR, LGALS3, LGR4, LGR5, LHX1, LIF, LIFR, LIMA1, LIMS1, LIMS2, LIPC, LIPE, LIPG, LMNB1, LMX1A, LONP1, LPIN1, LPL, LRAT, LRP1, LRRK2, LSM10, LTB4R, LTBR, MAFB, MAFF, MAFG, MAFK, MAP3K1, MAP4, MAP4K4, MAPK1, MAPK14, MAPK15, MAPK9, MAPKAPK2, MAPT, MAT1A, MAX, MBTD1, MCU, MDC1, MDM4, MECP2, MED13, MED14, MED26, MED28, MED30, MEDAG, MERTK, MET, MFSD2A, MGP, MLLT3, MMP12, MNAT1, MPZ, MRTFA, MSR1, MSTN, MTA2, MTDH, MTOR, MTTP, MUC1, MUC4, MXD4, MXI1, MYBL2, MYBPC1, MYC, MYCBP, MYD88, MYO1C, MYOF, MYRF, NAB2, NANOG, NCOA2, NCOA3, NCOR1, NCSTN, NDUFAB1, NEDD4L, NEIL2, NELFA, NELFB, NET1, NFE2, NFE2L1, NFE2L2, NFIX, NFKB2, NFYA, NFYC, NHLH2, NKAP, NKX2-1, NKX2-3, NLN, NLRC5, NME3, NONO, NOS2, NOSTRIN, NPC1, NPC2, NPPB, NR0B1, NR0B2, NR1D1, NR1H3, NR1H4, NR1I2, NR1I3, NR3C1, NR3C2, NR4A1, NR5A2, NRAS, NREP, NRF1, NSD2, NUBPL, OGA, OLFM2, OLR1, OPN4, ORC2, ORMDL3, OSBPL8, OSCAR, OSM, OTX2, P4HB, PAM, PARP2, PAX7, PAXIP1, PCK1, PCK2, PCYT2, PDCD10, PDE6B, PDE8A, PDGFB, PDGFC, PDGFD, PDGFRB, PDIA6, PDLIM2, PDPK1, PDZD11, PEBP1, PELP1, PEMT, PER3, PEX5L, PFDN2, PFDN5, PFDN6, PGF, PGR, PIK3R1, PITX2, PKD1, PKIA, PKM, PKNOX1, PKP2, PLA2G1B, PLA2G2D, PLA2G4A, PLA2G5, PLA2R1, PLAGL2, PLAU, PLCG1, PLCL1, PLCL2, PLEKHA7, PLG, PLIN1, PLIN5, PLK1, PLXND1, PML, PMP22, PNPLA2, PNPLA8, POLG, PON1, POR, POU2AF1, POU2F1, PPARA, PPARD, PPARG, PPARGC1A, PPARGC1B, PPIG, PPP2R2A, PPP5C, PPRC1, PRDM1, PRKAA1, PRKAA2, PRKAG3, PRKG1, PRKN, PRL, PRMT5, PRNP, PROX1, PSEN1, PSEN2, PSMA1, PSMB5, PSMD4, PTEN, PTGER2, PTGER4, PTGES, PTGES3, PTGFR, PTGR2, PTGS2, PTK6, PTPRE, PVALB, PYGO2, PYY, QKI, RAB1B, RABL6, RAC2, RAE1, RANBP10, RARA, RASSF6, RB1, RBM5, RCE1, RDH16, RECQL, RECQL4, RELA, RELN, RETSAT, RFX5, RFXAP, RGS11, RGS2, RGS6, RGS7, RGS9, RHO, RHOB, RHOJ, RICTOR, RIGI, RILP, RIPK2, RLN2, RNASEH2B, RNF138, RNF31, RNF43, RORA, RORC, RPL22, RPN2, RPTOR, RRP1B, RSL1D1, RUNX2, RUVBL1, RXFP1, RXRA, RXRB, S100A8, S100A9, S1PR1, S1PR2, S1PR3, SAFB, SAFB2, SART1, SATB2, SBDS, SCAP, SCARA3, SCARA5, SCARB1, SCD, SCNN1B, SCNN1G, SCO2, SCP2, SEL1L, SEMA4A, SEMA6A, SENP1, SERPINA1, SERPINE1, SERPINE2, SERTAD2, SF1, SGK1, SGPP2, SH3TC2, SHARPIN, SIAH1, SIRT1, SIRT2, SIRT7, SLC13A1, SLC25A13, SLC30A7, SLC4A1, SLC9A3, SMARCA2, SMARCA4, SMARCB1, SMC3, SNCA, SOCS1, SOCS6, SOD1, SOX11, SOX18, SOX2, SOX4, SOX9, SP1, SP100, SP3, SPI1, SPIB, SPP1, SPRY2, SREBF1, SREBF2, SRF, SRGN, SRSF2, SRSF3, SRSF5, ST6GALNAC1, ST8SIA1, STAR, STAT1, STAT2, STAT3, STAT4, STAT5A, STAT5B, STAT6, STIM1, STING1, STK11, STK17A, STK40, STUB1, STX3, SUB1, SUMO2, SUMO3, SURF1, SWAP70, SYTL4, SYVN1, TAB1, TAL1, TBC1D4, TBK1, TBX4, TBXAS1, TCF3, TCF4, TCF7L2, TCHP, TCIM, TCL1A, TCOF1, TCP1, TFAM, TFAP2E, TFE3, TFEB, TFRC, TGFA, TGFB1, TGFB2, TGFBR2, TGM2, THBS4, THRB, THY1, TIAL1, TICAM1, TLR4, TLR7, TNF, TNFRSF1A, TNK1, TOB1, TOPBP1, TP53, TP53BP2, TP53INP1, TP53RK, TP63, TP73, TRAP1, TREX1, TRIM24, TRIM72, TRPC5, TRPM7, TSC1, TSC2, TSC22D3, TUBB1, TUBB3, TXN, TXN2, U2AF2, UBA6, UCP1, UCP2, UFL1, UGCG, UPF2, USF2, USP20, VBP1, VCAN, VEGFA, VEGFB, VHL, VIPAS39, VPS33B, VWF, WDR5, WNT4, WNT5B, WT1, XBP1, XDH, XRCC6, XRN2, YAP1, YBX1, YWHAB, YWHAG, YY1, ZBED1, ZBTB17, ZBTB20, ZC3H14, ZDHHC2, ZEB1, ZFHX3, ZFP36, ZFP36L1, ZFP91, ZFPM1, ZHX2, ZKSCAN3, ZNF106, ZNF143, ZNF148, ZNF385B, ZNF395, ZNF746, ZXDC

Column: 41598_2020_71521_MOESM1_ESM.xlsx-Sheet11-Unnamed_1
Caption: (FFPE vs. FR) resulted in 2,946 DEGs, 98% of which were down-regulated (Supplementary Figure **S1**)  Supplementary file 1
Genes (1451): ABCA1, ABCA4, ABCB4, ABCB6, ABCB7, ABCC1, ABLIM1, ABLIM2, ABLIM3, ABRA, ACACA, ACACB, ACAT1, ACKR2, ACKR3, ACLY, ACO1, ACOX1, ACSL5, ACSS2, ACTC1, ACTG1, ACVR1, ACVRL1, ADAM10, ADAM12, ADAM15, ADAMTS12, ADAMTS13, ADAMTS5, ADAMTS9, ADCY6, ADCYAP1, ADGRG1, ADGRV1, ADIPOQ, ADIPOR2, ADM, ADM2, ADORA2A, ADRA1A, ADRA1D, ADTRP, AEBP1, AFF4, AFM, AGA, AGRP, AGT, AGTR1, AHCTF1, AHCY, AHR, AIF1, AIFM1, AIM2, AIRE, AK1, AKR1B1, AKR1C3, AKT1, ALAS2, ALB, ALDH1A1, ALDH1A2, ALDH2, ALDH3A2, ALKBH5, ALOX15, ALOX5, ALYREF, AMBP, AMD1, ANGPT2, ANXA1, ANXA7, AP1M1, AP2B1, AP3B1, APBB1, APCS, APH1A, APLN, APOA1, APOA4, APOB, APOC1, APOC3, APOE, APOH, APP, APPL1, AQP1, AR, ARHGAP21, ARHGAP35, ARHGEF12, ARID5B, ARNT, ARNT2, ARRB1, ASAH1, ASXL1, ASXL2, ATF4, ATF6, ATG16L1, ATG5, ATG7, ATIC, ATM, ATP2A1, ATP2B2, ATP7A, ATP7B, ATP9A, ATR, AZIN1, B4GALNT1, B4GALNT2, B4GALT1, BACH1, BAG6, BAK1, BAX, BBC3, BCAP31, BCAS2, BCL3, BCL6, BCO1, BCO2, BDNF, BICC1, BID, BIRC5, BIRC6, BMP1, BMPER, BNIP3, BNIP3L, BRCA1, BRCA2, BRD2, BRD3, BRD4, BRD7, BRMS1, BSCL2, BSG, BTG2, BTG3, BTK, BUB1B, C3, C5, C5AR1, CAB39L, CACNA1C, CACNB4, CALR, CAPN3, CARD9, CASP1, CASP2, CASP8, CASR, CAT, CAV1, CAV2, CBFA2T3, CBFB, CBX4, CBX5, CCDC8, CCL2, CCL5, CCN1, CCN5, CCNC, CCND1, CCNK, CCR1, CCR2, CCT5, CD247, CD28, CD36, CD38, CD4, CD40LG, CD44, CD84, CD93, CDC23, CDCA4, CDCA7L, CDH1, CDK11B, CDK9, CDKN1A, CDKN2A, CDX1, CDX2, CEACAM1, CEBPA, CEBPB, CEBPG, CELA1, CERS3, CERS5, CETP, CFB, CFTR, CGAS, CHCHD5, CHD4, CHRNB2, CHUK, CIAO2B, CIDEC, CIITA, CIP2A, CLCN5, CLDN7, CLEC11A, CLIP1, CLN8, CLOCK, CLPP, CLTC, CLTRN, CMA1, CNMD, CNOT3, CNOT7, CNTFR, COL10A1, COL18A1, COL1A1, COL1A2, COL2A1, COL4A1, COL6A1, COL9A1, COLEC12, COLGALT1, COMMD1, COMP, COPS5, COPS6, CORT, COX6A2, COX7A2, CR1L, CREB1, CREB3, CREB3L1, CREB3L2, CREB3L3, CREB3L4, CREM, CRKL, CSF1, CSF1R, CSF2, CSF3, CSRP3, CST5, CTBP2, CTCF, CTNNB1, CTNND1, CTSB, CTSE, CTSG, CUL4B, CX3CL1, CX3CR1, CXCL3, CXCL8, CXCR1, CXCR3, CXXC5, CYB5R4, CYP11B1, CYP1A1, CYP1A2, CYP1B1, CYP27A1, CYP2C9, CYP2E1, CYP2J2, CYP3A4, CYP4F2, CYP51A1, CYP7A1, CYSLTR2, DBI, DBP, DCN, DDIT3, DDX24, DENND1A, DES, DGAT1, DGCR8, DHH, DIO2, DIRAS3, DKK2, DLL4, DLX5, DLX6, DMD, DMP1, DMPK, DNAJA4, DNAJB6, DNAJC15, DNASE2, DNMT3A, DNMT3B, DOCK8, DOHH, DOT1L, DPH5, DPP3, DRAP1, DSP, DSPP, DST, DUSP1, DUSP14, DUSP2, DYSF, E2F1, E2F3, E2F4, E2F6, E2F8, EBI3, EDN1, EDNRA, EFEMP2, EGF, EGFR, EGLN1, EGLN3, EGR1, EGR4, EHHADH, EIF2A, EIF2AK3, EIF2B5, EIF3A, EIF3M, EIF4E, EIF4E2, EIF4G2, ELAVL1, ELOVL5, ELP1, EN1, ENG, ENTPD5, EOMES, EP300, EP400, EPAS1, EPHX2, EPO, ERBB2, ERBB3, ERBB4, ERFE, ERG, ERN1, ESR1, ESR2, ESRRA, ETS2, ETV2, ETV3, EZH2, F2, F2R, FAAH, FABP1, FABP2, FABP4, FABP5, FAM3B, FANCD2, FAS, FASN, FBXO32, FBXW7, FDFT1, FECH, FERMT3, FFAR1, FFAR3, FGF1, FGF10, FGF19, FGF2, FGF21, FGFR2, FGFR4, FH, FHIT, FKBP1A, FKRP, FLCN, FLI1, FLT1, FMOD, FMR1, FN1, FNDC5, FOLR1, FOS, FOXA1, FOXA2, FOXA3, FOXC2, FOXF1, FOXF2, FOXK1, FOXN2, FOXN3, FOXO1, FOXO3, FOXO4, FRMPD1, FRS2, FST, FTH1, FURIN, FUT7, FUT8, FZD1, FZD8, FZD9, G6PD, GAB2, GABPA, GABPB1, GADD45GIP1, GAL3ST1, GALNT6, GAPDH, GAS2L3, GAS7, GAST, GATA1, GATA2, GATA3, GATA4, GATA6, GBP1, GCG, GCH1, GCK, GDF2, GDF5, GDF9, GFAP, GFRA1, GFUS, GGA2, GH1, GIMAP1-GIMAP5, GJA3, GJB6, GLIS2, GNA13, GNA14, GNA15, GNMT, GPAT3, GPBP1, GPD1, GPI, GPR34, GPR4, GPS2, GPX1, GRB10, GRIA4, GRK2, GRK3, GSTP1, GSTT1, GSTZ1, GTF2B, GTF2H4, H1-2, H1-6, H2AZ1, H6PD, HAND1, HBB, HBG1, HCAR1, HCAR2, HCK, HCRT, HDAC1, HDAC2, HDAC3, HDAC4, HDAC5, HDAC7, HDGF, HEPH, HERC2, HES1, HEXIM1, HEY1, HFE, HHEX, HIC1, HIF1A, HINFP, HK2, HLTF, HMGA1, HMGN1, HMGN5, HMOX1, HNF1A, HNF1B, HNF4A, HNF4G, HNRNPA2B1, HNRNPAB, HNRNPDL, HNRNPK, HNRNPL, HOXA10, HOXA11, HOXA7, HOXA9, HOXB8, HOXC6, HOXD10, HOXD3, HPGDS, HPS1, HPSE, HR, HRAS, HRG, HSD17B1, HSD17B4, HSF1, HSF2, HSP90B1, HSPA5, HSPB1, HSPG2, HTT, HUS1, IAPP, IARS1, ICMT, IDE, IDH1, IFI16, IFI30, IFITM3, IFNA2, IFNA4, IFNAR1, IFNAR2, IFNB1, IFNE, IFNG, IFNL1, IFNL4, IFNLR1, IFRD1, IFT88, IGF1, IGF1R, IGF2, IGF2BP1, IGFBP2, IGFBP3, IGFBP7, IGHMBP2, IHH, IKBKB, IKBKE, IKBKG, IKZF1, IL10, IL10RA, IL11, IL13, IL13RA2, IL15, IL17A, IL1A, IL1B, IL1RN, IL2, IL21, IL27, IL2RG, IL3, IL32, IL4, IL5, IL6, ILF3, IMMT, ING1, ING2, INHA, INHBB, INPP5D, INS, INSC, INSIG1, INSIG2, INSR, IPMK, IPPK, IQCB1, IREB2, IRF1, IRF2, IRF3, IRF4, IRF5, IRF7, IRF8, IRS2, ITGA3, ITGA6, ITGAV, ITGB2, ITGB3, ITGB6, ITIH2, ITIH5, ITPR2, JAK2, JUN, JUND, KAT5, KCNJ5, KCNK2, KCNQ1, KDELR1, KDM1A, KDM3A, KDM5A, KDM5B, KDM8, KDR, KEAP1, KIF26B, KIF3A, KITLG, KLF1, KLF11, KLF15, KLF2, KLF3, KLF4, KLF6, KLF7, KLF9, KLHL3, KLRC2, KMT2D, KNG1, KPNB1, KRAS, KRT1, KRT19, KRT3, KRT5, LAMA1, LAMA2, LAMA4, LAMP2, LAMTOR1, LAMTOR2, LARP1, LCAT, LCN2, LDHB, LDLR, LEP, LEPR, LGR4, LGR5, LHX1, LIF, LIFR, LIMA1, LIMS2, LIPC, LIPE, LIPG, LLGL1, LMNA, LMNB1, LMX1A, LMX1B, LONP1, LOXL1, LPCAT3, LPIN1, LPL, LPXN, LRAT, LRP1, LRP8, LRRC8C, LSM10, LTB4R, MACROH2A1, MAFB, MAFF, MAFG, MAFK, MAP2K4, MAP2K7, MAP4, MAP4K4, MAPK1, MAPK14, MAPKAP1, MAPKAPK2, MAPT, MAT1A, MAX, MAZ, MBD4, MBTD1, MBTPS1, MC4R, MCU, MDC1, MDGA2, MDK, MDM2, MDM4, MECP2, MED1, MED13, MED14, MED26, MED28, MED30, MEDAG, MEOX2, MERTK, MFSD2A, MGP, MICU1, MITF, MLX, MLXIPL, MMP1, MMP12, MMP13, MMP3, MMP8, MMS19, MNAT1, MPG, MPO, MPP3, MPZ, MRTFA, MRTFB, MSC, MSTN, MT-CO1, MT-ND1, MTA2, MTA3, MTG1, MTM1, MTOR, MTPN, MTTP, MUC1, MUC16, MXD4, MXI1, MYB, MYBL2, MYBPC1, MYC, MYCBP, MYCL, MYCN, MYD88, MYH11, MYL11, MYO1C, MYOC, MYOF, NAB2, NANOG, NAP1L1, NCAM1, NCEH1, NCOA1, NCOA2, NCOA3, NCOA4, NCOR1, NCSTN, NDP, NDUFAB1, NEDD4L, NELFA, NELFB, NET1, NF1, NFE2, NFE2L1, NFE2L2, NFE2L3, NFIA, NFIC, NFIX, NFKB2, NFKBIA, NFKBIB, NFYA, NFYB, NFYC, NHLH2, NHLRC1, NKAP, NKX2-1, NKX2-3, NKX2-8, NKX3-1, NLN, NLRC5, NLRP3, NLRP9, NME1, NME3, NONO, NOS2, NOSTRIN, NOTCH1, NOTCH3, NOTCH4, NPC1, NPC2, NPPB, NQO1, NR0B2, NR1D1, NR1D2, NR1H2, NR1H3, NR1H4, NR1I2, NR1I3, NR2C2, NR2F1, NR2F2, NR3C1, NR3C2, NR4A1, NR4A2, NR4A3, NR5A2, NRAS, NREP, NRF1, NRG4, NRIP1, NRL, NSD2, NT5E, NTRK2, NUAK1, NUBPL, NUMB, NUP133, NUP155, NUPR1, OBSCN, OGA, OGT, OLFM2, OLR1, OMA1, ONECUT1, OPN4, ORC2, ORMDL3, OSBPL8, OSCAR, OSM, OSMR, OTX2, P2RY2, PACS2, PAM, PARK7, PARP2, PARP9, PAX3, PAX7, PAX8, PBK, PBX1, PCK1, PCK2, PCYT2, PDCD10, PDCL3, PDE6B, PDE8A, PDGFC, PDGFRA, PDGFRB, PDIA3, PDIA6, PDK1, PDLIM2, PDPK1, PDX1, PDZD11, PDZK1, PDZK1IP1, PEBP1, PELP1, PEMT, PER3, PEX5L, PFDN2, PFDN5, PFDN6, PFN1, PGF, PGR, PHB2, PHF5A, PHLPP1, PIAS3, PIAS4, PIK3C2A, PIK3CA, PIK3R1, PIM1, PIP5K1A, PITX2, PKD1, PKIA, PKM, PKN1, PKNOX1, PKP2, PLA2G10, PLA2G1B, PLA2G2D, PLA2G4A, PLA2G5, PLA2R1, PLAA, PLAG1, PLAGL1, PLAGL2, PLAU, PLAUR, PLCG1, PLCL1, PLCL2, PLEKHA7, PLG, PLIN1, PLIN5, PLK1, PLN, PLOD1, PLXND1, PML, PMP22, PNPLA2, PNPLA8, PNPT1, POLA2, POLG, PON1, POR, POU2AF1, POU2F1, POU5F1, PPARA, PPARD, PPARG, PPARGC1A, PPARGC1B, PPIF, PPIG, PPM1B, PPP1R13B, PPP1R14B, PPP2CA, PPP2R2A, PPP3CA, PPP5C, PPRC1, PRDM1, PRDX1, PRDX6, PRKAA1, PRKAA2, PRKAG3, PRKG1, PRKN, PRL, PRNP, PROC, PROCR, PROM1, PROX1, PSEN1, PSEN2, PSENEN, PSG1, PSMA1, PSMB5, PSMB8, PSMB9, PSMC3IP, PSMD4, PTEN, PTGER2, PTGER4, PTGES, PTGES3, PTGFR, PTGR2, PTGS2, PTH1R, PTK6, PTP4A1, PTP4A3, PTPRCAP, PTPRE, PTPRG, PTTG1, PUF60, PVALB, PYGO2, PYY, QRFP, RAB1B, RAB27B, RABL6, RAC2, RAD51C, RAE1, RAF1, RAPGEF1, RARA, RARB, RARRES2, RASSF1, RASSF5, RASSF6, RB1, RBL2, RBM5, RBP1, RCE1, RDH16, RECQL, RECQL4, REEP5, RELA, RELN, REN, RET, RETNLB, RETSAT, RFX1, RFX2, RFX4, RFX5, RFXANK, RFXAP, RGS11, RGS2, RGS6, RGS7, RGS9, RHO, RHOJ, RICTOR, RIGI, RILP, RLN2, RNASEH2A, RNASEH2B, RNF31, RNF43, ROCK2, ROR2, RORA, RORC, RPL10, RPL22, RPN2, RPS15, RPS19, RPTOR, RRP1B, RSL1D1, RUNX1, RUNX2, RUVBL1, RUVBL2, RXFP1, RXRA, RXRB, RXRG, RYK, S100A8, S100A9, S100P, S1PR1, S1PR2, S1PR3, SAFB, SAFB2, SALL1, SAMM50, SAMSN1, SASH1, SAT1, SATB2, SAV1, SBDS, SCAP, SCARA3, SCARA5, SCARB1, SCD, SCNN1G, SCO2, SCP2, SCT, SCX, SDF4, SEC16B, SEL1L, SEMA4A, SEMA6A, SEMA7A, SENP1, SERPINA1, SERPINA3, SERPINE1, SERPINE2, SERTAD2, SET, SETD2, SF1, SFPQ, SFTPA2, SGMS2, SGPL1, SGPP2, SH3TC2, SHC1, SHOX2, SIAH2, SIM1, SIRT1, SIRT2, SIRT7, SKP2, SLC13A1, SLC16A1, SLC20A2, SLC25A13, SLC25A4, SLC29A1, SLC30A7, SLC33A1, SLC4A1, SLC51A, SLC5A5, SLC9A3, SLCO1B3, SLPI, SMAD6, SMAD7, SMARCA4, SMARCB1, SMC3, SMG6, SMO, SMPD1, SMYD1, SNAI1, SNCA, SNED1, SOCS1, SOCS2, SOD1, SOS1, SOST, SOX11, SOX13, SOX2, SOX4, SOX9, SP1, SP100, SP110, SP3, SP7, SPARC, SPI1, SPIB, SPIC, SPINT2, SPP1, SPRY4, SPTLC2, SPZ1, SRC, SREBF1, SREBF2, SRF, SRGN, SRI, SRSF2, SRSF3, SRSF5, SSBP1, ST6GALNAC1, ST8SIA1, STAP2, STAR, STAT1, STAT3, STAT4, STAT5A, STAT5B, STAT6, STIM1, STING1, STK11, STK16, STK17A, STK25, STK3, STK40, STX3, SUB1, SUMO2, SUMO3, SURF1, SYP, SYTL4, SYVN1, TAF6, TAL1, TAOK2, TBC1D4, TBK1, TBX2, TBX20, TBX4, TBXAS1, TBXT, TCF3, TCF4, TCF7L2, TCHP, TCIM, TCL1A, TCOF1, TCP1, TDG, TERT, TFAM, TFAP2A, TFAP2E, TFCP2, TFDP2, TFEB, TFPI2, TFRC, TGFA, TGFB1, TGFB1I1, TGFB2, TGFBI, TGFBR1, TGFBR2, TGM2, THBS4, THRB, THRSP, THY1, TIAL1, TICAM1, TIMP1, TLR3, TLR4, TLR9, TLX1, TMBIM6, TMOD1, TMPRSS4, TNF, TNFAIP6, TNFRSF13B, TNFRSF8, TNFSF10, TNFSF13B, TNFSF8, TNK1, TOP2A, TOP2B, TOPBP1, TOR1A, TP53, TP53RK, TP73, TRA2B, TRAM2, TRAP1, TRD, TREM1, TREX1, TRG, TRIB1, TRIB3, TRIM24, TRIM72, TRPC4AP, TRPC5, TRPM7, TRRAP, TSC1, TSC2, TSPO, TUBB1, TUBB3, TUT1, TWIST1, TXN, TXN2, TXNIP, TYROBP, U2AF2, UBA2, UBA6, UBE2I, UBE2W, UCHL3, UCN3, UCP1, UFL1, UGCG, UHMK1, UIMC1, UPF2, UPK3A, UPP1, USF1, USF2, USP20, USP8, USP9X, UTS2R, VAMP3, VBP1, VCAM1, VCAN, VDR, VEGFA, VEGFB, VGLL3, VHL, VIM, VIPAS39, VPS33B, VRK2, VTN, VWF, WDFY2, WDR1, WDR5, WNT3A, WNT4, WNT5A, WSB1, WT1, WWOX, XBP1, XRCC5, XRCC6, XRN2, YAP1, YBX1, YWHAG, YWHAZ, YY1, ZAP70, ZBED1, ZBTB20, ZBTB7B, ZC3H14, ZDHHC2, ZDHHC7, ZFHX3, ZFP36, ZFP91, ZFPM1, ZHX2, ZNF106, ZNF140, ZNF148, ZNF202, ZNF219, ZNF385B, ZNF395, ZNF496, ZNF746, ZNF76, ZNF91, ZNRF3, ZSCAN10, ZUP1, ZXDC, ZYG11A, ZYG11B
